Paper: PMC6922475 (part 1 of 3)
Source: Rummagene, which extracts columns of genes from supplementary tables. Genes are given as human symbols even where the study used another organism, and not in the table's order.

Column: pcbi.1007543.s002.xlsx-Human_DyanmicPattern_Genes-MonotonicUp
Caption: Methods. An overview of the number of genes for each pattern is given in **S1 Table**  Sheets 1 and 2 contain the breakdown of the number of genes having the patterns described in Fig 1B for both mouse and human time course experiments.Sheets 3 contains the lists of genes having each pattern in mouse cells sampled every four minutes. Sheet 4 contains the lists of genes having each pattern in human cells sampled every 10 minutes.(XLSX)  Click here for additional data file
Genes (956): ZNF761, KLHDC3, TXNDC17, RAB17, CBS, OXLD1, FAM32A, TARS1, HTRA1, BRI3BP, ZNF875, RPS24, UBXN1, EXOC2, GATC, UNC45A, NTHL1, CAPG, PGAM1, PSMG3, PMEL, CASP6, XRCC6, EPCAM, TRIAP1, KHK, EGFL7, ASB13, DDB2, ZUP1, PPT1, R3HCC1, PTPA, KDM1A, PERP, FEN1, HSPA9, RAN, YBX1, STRAP, WHR1, DAGLB, NAXE, MOCS2, HDHD5, PEX2, NDUFA10, C1QBP, DDX28, DHX32, CDCA7L, COL6A2, RGS12, AGA, RPS8, TRAP1, PHB2, LTAP1, AK2, CFAP36, PSME3IP1, PSMD7, HNRNPK, NTS, RILP, GLRX3, RPSA, MBD3, RPL26, ACAA2, UQCC2, HDAC1, VTI1B, MYL6B, RPS20, NT5C3B, NDUFA5, TUBB6, OARD1, EXOSC8, UBE2F, TXN, TYRO3, PIF1, COA5, GTF2F2, PIMREG, LSM1, TRMT6, RNASEH1, SRP68, MZT2A, DYNC2I2, TARS2, RNF113A, CDK5RAP1, NELFE, THOC7, PFDN4, SEC11C, RPL5, DCAF8, PFKL, SLC25A4, ZNF821, MAN1B1, HSBP1, APEX1, LTBP3, ASH2L, PSMA5, RPL15, CHMP4A, MTMR14, PDHA1, COQ9, UGP2, RPS6KB2, NDUFAF5, MYL12B, KDR, POLR2F, FRAT2, ARFRP1, MRPS18C, ZNF558, SARNP, AP1M2, ICAM3, SUCLG1, HOMER3, CUEDC2, IDH3B, VPS29, SPINT2, PLAAT3, MRPL43, RPL8, HSD17B10, VMP1, CHEK1, RBP1, TOE1, TRUB2, SMARCA1, HNRNPF, FSD1, MRPS23, RPS19BP1, GALNT1, ERP29, ECHDC1, CMSS1, CENPW, EIF3F, CPVL, DDX39A, TRAPPC5, CCDC85B, ATG101, CHLSN, PIGC, HAUS4, FDXR, ZKSCAN4, ARIH2, EEF1A1, ALYREF, UBXN6, AMACR, SPOP, PCNA, PLAT, PFDN5, IFT57, RHEB, NAT14, TPGS1, TMSB4X, NACA, CAVIN3, NDUFAF8, REX1BD, CCNE1, ANAPC4, MRPL52, EMC6, EEF1B2, FAHD2A, SDHA, EFHD2, EEF1D, RPL7, AAGAB, HEXB, CNPY2, ZNF136, ERGIC3, HSPA14, PLCB2, NDUFS5, HNRNPC, COPRS, MATN2, GET4, ANXA5, CYREN, OIP5, REEP4, HLA-B, UBE2E1, UBE2T, SEPHS2, TRAIP, CHEK2, GLYR1, BRF1, AP1S2, MTCH1, SELENOH, EIF3D, PLEKHJ1, HTATIP2, INTS11, CXCL5, TCFL5, RRP9, TSEN15, MUTYH, HNRNPR, GIPC1, LRRC45, YEATS4, HPF1, MRPL54, PSMC1, ZNF408, SUV39H1, GMDS, UQCRC2, ENO2, DEAF1, XRN2, CKAP4, NDUFB7, ITM2C, UQCC5, TRIM5, SCPEP1, TMEFF1, ATAD3B, TPI1, MCRIP1, NDUFS6, STX18, CISD2, METTL17, PAIP2, OXNAD1, CIAPIN1, EIF2S2, TIMM21, SEC61G, PLAA, NUBP2, CBX3, AGPAT2, DDX50, MZT2B, EEF1G, PDSS1, MRPL58, SNX1, SNX5, PMPCA, DNAJC8, TMEM14B, FIS1, STOML2, TRIT1, TBCE, PET117, MRPL21, GNPAT, ZNF501, PQBP1, STAP2, HOMER2, ACP1, CDKN1B, RNF187, GTF2H2C_2, UCK1, CFAP298, WDR46, EIF3M, FUCA2, ARL6IP4, RPS3A, ALDH7A1, EIPR1, ARMC6, H1-10, GMNN, COL5A2, NAA40, RPL36, ACADVL, CD63, NDUFA13, CLCC1, ASNSD1, CCAR2, MAPK13, BCAP31, SMARCB1, RPS14, ACTR3B, WDR18, NDUFB5, VDAC3, NIT2, PSMA3, EXOSC9, SNRPC, ZNF101, HIGD1A, PSMA6, RRM1, SCAND1, HMG20B, CALCOCO1, HAP1, CAMLG, ATP5F1C, BUD31, GADD45GIP1, PPIB, TDP2, TIMMDC1, HDAC3, QSOX1, TAF7, TSR3, NFE2L3, FAHD2B, KLHL7, PLS3, APEH, ZNF274, PSMA7, DAD1, NTMT1, SAE1, GHITM, DHX40, STX8, PDF, TYMS, RPS6, UQCRQ, BOLA2B, TP53I3, WTAP, RAB18, HDAC8, ADRM1, SCG3, PSMB10, GMPR2, PRKAG1, PRKAR1B, ARHGEF19, PIN1, PSMC6, RSL24D1, TMEM132A, UQCRC1, TATDN1, PHF5A, DLGAP5, PITHD1, MAD2L2, MRPL51, DDB1, FBXO2, PPCS, PLIN3, LMO4, RPL7A, FLOT1, CTNNBIP1, POLR2E, NDUFAF6, ANXA2, RPS16, ANAPC16, OLA1, PLEKHO1, NELL2, MRPL3, LSM3, ASRGL1, EMC9, HRAS, PSMB1, DMAC1, VRK1, MRPL12, THOC3, NEK3, RPS7, ATP5PO, PSEN2, PKIG, SNRPD2, RPS15, EXOSC2, ATP6V1D, NDUFB2, USF1, LNX1, DGCR6L, THUMPD3, CBR1, TACO1, FAM185A, PSMC2, L3HYPDH, WDR70, GPX1, HBP1, PPA1, NAT9, MRPL40, TFIP11, PDCD2, H4C8, BCAS4, ILKAP, ATP5F1A, TSPAN17, NELFB, PPOX, PYGL, PMVK, NODAL, LLGL2, SNRPN, POLR2H, ACAA1, SMARCD2, ZNF432, PAAF1, RBM5, NSFL1C, THYN1, ZNHIT1, BAG1, IDH1, PRMT6, NDUFS2, COPZ1, TRAPPC13, ACTL6A, VPS4A, ETFB, RPL35A, MRPL4, KRT8, MSRB1, SMYD3, TMEM126B, AP2S1, GLMN, UBAC1, TBCB, AP3S2, CLTB, PAGR1, ZNF35, GATD3, LDHB, COPS6, SNX3, PSME1, CCT7, GFUS, PDCD6, MRPL14, C19orf53, ATP5F1B, KIF2C, TMEM9, RPP25, GOLPH3, ABCA1, SLC25A6, RFC2, FABP5, CHCHD1, NPM1, TBC1D7, ADSL, LSM6, C17orf58, SAP18, NDUFA9, MTX2, VPS45, RPA1, TSTD1, CDC37, PRXL2B, DHRS7B, CCDC127, TNIP1, ZNF266, PGM1, DDX1, CYBA, TMCO6, MIEF2, TXNDC12, MRTO4, PSMA2, LMO3, ELP3, NOP53, PMAIP1, EBNA1BP2, OLFML3, BRMS1, NOP56, TRIM21, TMPRSS2, RBM10, EIF4A3, KARS1, MACROH2A1, MRPL24, SEC13, GRK6, GABARAPL2, NANS, RUVBL2, ACOT9, HDDC2, RAB24, ENO1, BTF3, PPIE, POGLUT2, FLOT2, FUNDC2, AMZ2, RBX1, MRPL1, SDF4, JTB, STX10, BLVRA, FOXRED1, RNF7, RPL27A, HLA-A, PPP5C, BRK1, RARS1, PSMD13, SEC22B, NT5DC2, POLR2M, ATP5PF, PSMB8, RPL19, RFXANK, BOD1, HMBS, PSMD6, H2AJ, SLC30A9, DNAJC9, HMOX2, BRD9, APOE, ZNF544, IFT52, PMPCB, POLR3K, DNAJC1, UTP6, MRPS7, CDC26, EIF3G, BBS2, TPT1, RAB3C, ZNF425, APLP2, ZNF18, CAMKMT, SUCLA2, CCT5, RPL3, CENPV, ZNF3, SNRPB, ELP5, MPLKIP, PPP1R14B, MDFI, NFIL3, PNKD, KLHDC2, ADISSP, HCCS, IARS2, NSMCE2, OSGEP, MRPL34, RND1, PTGES2, CYB5A, ILF2, SNRNP70, SNW1, DSN1, IMPA2, PGK1, PPP4C, SKIC8, MDH1B, IGBP1, EIF2S1, ZNF114, ANTKMT, ABCG1, PHB1, IQGAP2, RSAD1, HMGN1, SSBP1, MRPS28, PMM2, GLYATL1, NDUFS3, PTPMT1, NECAP2, ACTR8, ANXA7, SNX2, MRPL17, ITPA, UBAC2, RPAIN, RCN1, NXT1, ABT1, RPL7L1, DNAJC17, TRIR, CRISPLD1, KLC4, ATP6V1H, NUDT16L1, EVI5L, PREP, RNASEH2C, MAPKAP1, DOK4, UROD, SRSF3, EDNRB, ACOT13, HACL1, PTGES3, RPL21, HLA-C, SNURF, PRDX5, THOP1, MCM3, NOC2L, MRFAP1, MTCH2, RHOC, SCO1, CAPZA1, PSMD4, BEX1, TCF19, CHMP5, AFG3L2, CPSF3, TUSC2, EIF3H, LDHA, EXT2, ZFAND6, TOMM5, UPP1, CLNS1A, NCAPH2, CARS2, CHRM3, ATP5PB, RNASEH2A, DCUN1D5, EDIL3, LRRC47, DPF1, NME1-NME2, ACOT7, STK11, PARK7, ZSCAN2, RPS4Y1, ANAPC11, MRAP2, PIH1D1, ATP6V1E1, STUB1, AP2M1, TNIP2, MLH1, TAFA5, PSMB6, PAFAH1B3, SMCO4, LIMK2, CNMD, RPS19, H4C14, IKBIP, HMGB1, GSDMD, EMC8, TIMM10, GDI2, GART, GATB, TRMT112, ENOPH1, SERF2, SHF, IGFBP2, NDUFAB1, UTP18, MRPS15, GMPS, LCK, ASL, RPL9, XRCC5, PAPSS1, IGFBP6, NAE1, SLC9D1, UBL5, NKAPD1, IMPDH1, ACOT2, PRDX4, C8orf33, ERLEC1, NUF2, ZBTB35, FES, OVCA2, SRP9, PACSIN3, OSER1, STMN3, PCMT1, NUDT5, ZBTB48, POLE4, MAEA, RPL13A, RMND5B, PSMB5, MAPK12, TIMM8B, PSMD14, ADI1, LBH, CARS1, DTYMK, EIF2B3, NAP1L3, SPG7, RND3, CCDC51, DPH5, MAGEH1, PPP1CB, TCEA2, CCT4, SIVA1, TTC1, CYC1, SPC24, MAP2K6, ALG5, ATG3, CAAP1, UROS, CNBP, ERMARD, RPL35, RPS9, C19orf25, RPS11, DDX49, ARMC9, BRD8, MSANTD3, PKM, NEDD8, PRDX2, GYG2, EIF5A, DPM1, SAT2, CBY1, SAAL1, TMEM186, DUT, DAZAP1, CCDC25, NGDN, LSM4, MORF4L1, ZNF561, PA2G4, TYW2, COX6C, PSMC3, AP1S1, NSMCE3, DMKN, CENPQ, MAGED2, FARSA, PSMD8, SCOC, EXOSC5, CENPH, NAP1L1, HAUS5, MTIF3, EIF3I, EPHA1, ERH, TMEM70, ACAD8, NSMCE4A, CDC123, LRPPRC, MYNN, GSPT2, PRMT1, ECI2, NAXD, SLC25A5, GGCT, LAMTOR4, POU5F1, RCC1, MDK, H4C15, ASS1, CDK4, H3-3B, NOSIP, ASF1A, DAP3, CD9, CXXC1, SAMM50, NONO, COX4I1, MRPL16, ZNF622, ACBD6, CMAS, SLC27A3, SNRPA1, AURKAIP1, SURF2, SPTLC1, MRPL46, RPUSD3, MRPS34, ADH5, SMIM7, ATRAID, NDUFB10, PJA1, NQO2, MAGEF1, SSNA1, CBR4, ETFA, NT5C, MRPL20, ZFAND1, UFD1, NDUFS1, BOLA2, CALB1, PSAP, GPALPP1, SEMA3A, DCAF13, RAB15, NUP88, H2AZ1, NAA20, ECSIT, VPS72, P4HB, HAX1, EIF6, CHCHD6, IRAK1, CINP, MRPS21, SRI, NDUFB9, PTPN6, LTBP1, ALDH3A2, MRPL15, MTG1, TMEM101, H2AC6, MTA3, IER5, MRPL11, AAMP, RARRES2, DRG2, CIAO2A, SRSF10, HARS1, CLTA, PPP2R2B, FAU, CTSB, CARD10, SOD1, CUTC, TUBB3, GAPDH

Column: pcbi.1007543.s002.xlsx-Human_DyanmicPattern_Genes-MonotonicDown
Genes (1315): TAF2, PHLPP2, OSGIN2, SV2A, ZFHX2, GJC1, SLFN12, GGCX, RAB40C, ASXL2, NXPE3, TMEM212, ADGRV1, HOOK3, PPFIBP1, SLC9A7, VKORC1L1, CNOT6, FIGN, NRP2, DIAPH1, ZNF264, LZTFL1, CENPI, UBE2L3, ATP5MC2, ADCY1, CLCN6, NR2C2, RNF44, RERE, SERTM1, PRR12, HCFC1, CDCP1, CAPNS1, CTNND1, ARID3B, POM121, SMCHD1, PPP1R12A, SLC45A4, RCC2, ARID2, ENTREP1, ERI1, SPTLC2, TTF2, WBP2, CRKL, CCDC97, EFR3B, ZIC3, MPV17L, ASTN2, SEC24A, LCLAT1, PBRM1, SRGAP2, TUBB, VCPIP1, TET1, NHSL3, NAA15, CTDSPL, NUAK1, MSMO1, FOXO3, FOXM1, CHIC1, SERPING1, LONRF2, AHDC1, PHACTR2, SHPRH, HSPG2, CDR2L, GSK3A, MAPKBP1, SOS1, FMNL3, USP31, PAPOLG, LGALSL, IQGAP1, EPG5, MAP9, MSL2, SKIL, ANO6, PARD6B, KLF6, NEXN, DCAF7, KDM5B, MED12, KNL1, PRRC1, STC1, STIL, SPPL3, LRP11, NEDD4L, STON2, USP14, ZFR, MMP15, TOB2, MTMR9, PREPL, FHIP2A, SLC12A2, UQCR10, FHDC1, TANC1, GRINA, RHOQ, EXOC5, EFNA5, SHC1, TRAF6, RFX1, CPD, EPPIN, DTX4, DPP8, CLCN5, BTBD7, FAM91A1, NDST1, BIRC6, TMEM131, AHCTF1, TP53INP2, YIPF6, SYNGAP1, CHD8, ANKRD40, CKAP5, CPLANE1, CANX, AASS, DYRK2, CXADR, PADI2, DTWD1, MDM4, UBAP2, RAB11FIP1, AMER1, NOCT, E2F4, EPB41L5, GNE, NHSL2, USP9X, SPEN, SKI, SLC4A2, WDR36, HNRNPUL1, GDPD5, UGGT2, MLXIP, RNF168, CDC42BPA, PRRC2B, IDE, SLC37A2, LYPLA1, SAP130, KLF5, EIF2AK4, PPP4R3A, EXPH5, MYO9B, ZNF318, SIK3, IGF2BP2, CNNM2, C2CD3, TULP3, EDC3, MAML1, GLI3, TMTC1, ANLN, ATP1B2, PNPLA2, ZBTB12, ELOVL6, SOCS7, ARL4C, NOTCH1, HECTD1, LSS, MED15, ORC4, PHIP, FAM234A, SHROOM3, ZMYM3, SOX15, MAPK1, LSM12, PRMT2IP, TNK1, NUP58, SPG11, KIAA1671, NEO1, FBRS, TSC1, GNA13, TSHZ3, SPATA13, WDR7, RABGAP1L, OTUD7B, SAMD4B, DYNC1LI2, SACK1H, KLF10, STMN4, ADGRA3, PCNX3, EXTL3, CBX5, UBQLN2, VAT1, NCKIPSD, ERF, MTF1, LDLRAD3, TOX3, CMTM8, PACS1, AFDN, ZYG11B, TMEM41B, CKS1B, SLC25A13, ODF2L, ANAPC1, BMPR2, EXT1, SRSF11, RFX7, PDPR, KIF3A, TNFAIP1, ENTREP2, AKNA, FADS2, SLAIN2, SLC17A5, MMP24, PDLIM1, XKR4, ARMCX4, INO80D, MGST1, BICD2, AJUBA, SLC9A6, TOPBP1, UNC13A, IPO8, FRYL, APC, SENP1, NECTIN2, MGAT5, FLVCR1, DHCR24, N4BP2, DIPK2A, FBXW2, CMTM3, TANC2, HELZ2, NLN, PDE4D, SOWAHC, PIP4K2C, USP24, RNF144A, FBXO28, RAB14, POLR1F, CDH24, C11orf24, BCL10, RBM14, RBM33, COBL, TBC1D20, ARHGAP17, FBXW11, MTMR12, CMTM4, NRK, KIF20B, SHROOM2, CLASP1, KLF12, NUP50, LIMCH1, MYO1B, ACTB, QSER1, GNL3L, EP300, PPP1R15B, PPP4R3B, TAX1BP3, MICAL2, MGRN1, LASP1, ZNF652, RALGAPA1, TMEM170A, HSD17B12, SETD5, WDFY3, PTPN14, LRCH3, NEMP1, FKTN, MAST2, QKI, ST6GAL2, ARHGEF12, LARGE1, RBMS1, SIK1, WASL, PIEZO1, CERS2, TRIM9, STAU1, HOOK1, MAP1B, NPC1, ARHGAP42, NMT1, ATF7, CACHD1, SREK1, AFTPH, SHANK2, REST, GOLGA6L9, CPSF7, LMTK2, PTPRK, CLIP1, MTOR, LRCH1, DPYSL2, BICRA, ZNF431, SLC35B4, ROBO1, IRX2, NSUN7, ARL5B, SPRED1, PHLPP1, RSBN1, MYO1C, CHPF, CABIN1, UBXN2B, TM9SF4, ZNF865, ZNF106, SLC35A4, NCOR1, PLBD2, ARHGAP5, HUNK, TFG, PTCH1, ST6GAL1, C5orf22, ZNRF3, PDE12, PTPRU, USP34, CYBRD1, ZNF626, FAM20B, RUNX1T1, SCAI, AKT1S1, SPRY4, ADAR, UBQLN4, TUT4, HIC2, GLIPR1, TNRC6A, CERT1, PRKD2, HEG1, DCAF10, STXBP1, ZNF236, RNMT, IBTK, LPIN1, PBX1, PDP2, FCHO2, MAP3K2, BRD10, CNN2, CAB39, CAPN7, TMEM135, AFF4, HAPLN4, DCBLD2, RHPN2, ZNF142, PRRC2C, DAGLA, ANKRD33B, KMT2A, STYX, TRDMT1, ARHGAP21, TTLL5, PTPRF, LHFPL6, ANKS1A, RTL10, USP9Y, ZNF296, PDCD11, UTRN, SETX, ADA2, RGMB, BBX, DLGAP4, HIPK1, CERS6, VIM, TRIM2, APOOL, KDM5A, GNB4, ASH1L, EYA3, PCYOX1, BTAF1, FGF2, KCTD6, ZZEF1, CLIC4, JADE1, KSR1, YY1AP1, CEP170, RPAP1, SMG7, PHC1, ARIH1, UBE4B, RPS6KA3, CS, C1GALT1, CREBBP, ATF2, DYRK1A, OTUD6B, HCN4, RALGPS2, RYBP, COG5, TTBK2, PDLIM5, TNKS, CELSR3, IGF1R, EOGT, EEA1, STEAP2, IREB2, MED13, SREBF2, PPIL2, ADNP2, CCDC120, ZBTB7B, VPS54, FGFBP3, HEATR5A, BPNT2, TAC1, RAB21, ALG10, DIP2B, POLR1A, NHLRC2, HIPK2, TMEM94, IRGQ, LRP6, INTS1, PEG10, TAF3, PTPN11, PRKAA2, STK40, RBM26, PRR13, AGO2, USP53, ATP2B1, CNOT1, MON2, YOD1, RNF26, ZBTB40, FASN, TFCP2L1, CDC42EP3, TJP1, RNF213, ALG6, DROSHA, ARHGAP35, MYO5C, EIF5AL1, ZNF883, POM121C, CORO1C, RIPK1, MCU, IKZF4, YTHDF3, PITPNB, PIK3R4, IRS2, TEAD4, DLG1, STK35, SLC29A2, ABLIM1, PTP4A1, ZNF764, RNGTT, ATAD5, MED21, DHX34, MED12L, CSNK2A1, SLC12A6, CACNA1A, ALMS1, ADGRL1, UGT8, PAN3, SLC30A5, SH3GLB1, CAMSAP2, TPBG, LMAN1, OMA1, NPAT, FADS1, AMOT, SYDE2, ATP11A, SNN, SYT11, PAFAH1B1, CLOCK, ITPR2, AP5M1, SELENON, AAK1, RB1CC1, PALM2AKAP2, FAM193A, PRAG1, UBR4, KLRD1, AGPAT1, PLEKHG2, NPRL3, CPS1, GTPBP1, ATP11B, PTAR1, MAPK3, ZFTA, PIKFYVE, FRMD4A, MYSM1, CDK6, ENTPD7, SLC5A3, SEC23IP, FOXN2, RIF1, DCP2, OTUD4, OPA3, SERINC2, TMEM131L, NCDN, BCL9, ENAH, GCN1, SFT2D1, EEIG1, UGGT1, TMTC3, SYT2, POU2F1, DOCK9, MAP2K3, PICALM, PRR14L, DUSP3, SBNO1, ZNF107, VANGL2, ATP6V1C1, DNMBP, WBP11, ASB1, SYNRG, UBE3A, C2CD2, TRIM46, MAP1S, CCSER2, NCOA1, SCD, CASKIN2, CDK13, DCLK1, UCP2, DST, SLC6A9, SLCO4C1, CRTC1, SLC4A7, FNBP4, KIF13A, AKAP13, SIN3B, SCAMP3, ENPP1, EXOC8, KLHL29, BRPF3, BPTF, MIEF1, BRD4, CSGALNACT2, CFLAR, GATAD2A, LARP4B, MINDY2, PPARD, PPP1R12B, MBOAT7, RAPGEF6, TRIP12, ZFP64, ACER3, FRS2, METTL16, SCML1, SHOC2, NAV3, TPP1, PDZD2, NRIP1, ATXN1L, ARMC5, G6PC3, CRIM1, ARHGAP1, CYFIP1, TMEM214, SLC15A3, SCAMP2, NCBP3, SORBS1, ANKRD17, RPL36A-HNRNPH2, NPIPB3, TMOD3, MITF, PRRC2A, MKLN1, ARHGEF17, DAAM1, GBF1, DDX52, DMPK, SLC2A3, ZBED4, TMPPE, STRN, TJP2, ZBTB4, NIPBL, SNX12, NOC3L, SRGAP1, SS18L1, AXL, XPO4, PHF12, GPR137C, SMARCD1, POLR2A, TNPO2, HELZ, DAG1, CCDC6, USP54, WIZ, RAB5B, TMEM106B, ARID1B, TAF4, MACC1, PLEKHA8, RASAL2, FHIP1B, BABAM2, HMGA2, CDC25A, USP42, NOMO1, IGF2BP3, DCAF1, ZBTB45, KPNA4, RNF38, RLIM, TMEM33, UBE2D1, RHBDD1, EGFR, MTCL3, PUM2, CRPPA, FRY, HSPB8, PDGFB, EFCAB14, KMT2E, ZDHHC18, CREB3L1, RRP1B, CDK16, MAGI1, UBQLN1, WFS1, RC3H1, SIPA1L1, OGDH, PIANP, SSBP3, TEAD1, ZNF609, UBP1, SLC7A3, GAN, RLF, ACACA, ZNF280B, RTL8A, TIMP2, CCND2, WNK1, ZNF37A, TEK, SOCS6, XIAP, SIPA1L2, DNAAF9, ZNF532, MIDN, EIF4G3, TM7SF2, CNOT3, ALPL, SEC16A, ZFYVE16, ZMYM2, RALGAPB, TMEM97, CTNNB1, SRRM2, C6orf132, LIMK1, FAM120A, CBLL1, ZCCHC14, GAPVD1, CCDC186, MICAL3, PDCD6IP, DOT1L, ATP13A2, SF3A1, NCOA6, AMBRA1, NCOR2, ATXN2L, WWTR1, ESRP2, EPB41, SBF2, SBF1, GARNL3, MBOAT2, SMCR8, SPRY2, ATAD2B, TCF12, ACOX1, NBPF10, MED13L, MBD5, HECTD4, AP1G1, PIP4P2, ATRN, CYP51A1, RBBP6, VMA21, NLK, FGD1, KCNQ3, CEMIP2, CECR2, RAP1GAP2, CDC42SE2, TSC22D2, TAB3, HUWE1, TRIB1, SH3BP4, ASPM, SC5D, MYO9A, BRD3, PRPF8, PEAK1, SHISAL1, ARHGEF7, TGS1, KLHDC10, GPATCH8, PURB, LIPG, SZT2, OSBPL8, PLEKHB2, RAPH1, PIK3CB, RBMS2, MSS51, TTN, ADAM19, HERC1, DMWD, TEX10, TBC1D5, SMPD4, NCOA2, ELK4, SLC36A1, B3GALT5, C18orf54, ATRX, ZBTB7A, TAGLN2, EPHA2, SF1, CBL, ATXN7, TCF7L2, BICRAL, SMAD4, FAM234B, FAT1, CYP2S1, CAD, WIPF2, SH2B3, DSC2, MYBBP1A, SNX27, CLTC, FGFRL1, SIX4, FUS, LIMD1, NID1, JARID2, UTP20, ATG2B, LITAF, PTPN4, HOMER1, RANBP2, BAG5, TAOK1, PCLO, EMSY, TMEM254, SGPL1, SF3B3, AKAP9, CDC42EP1, ARAF, HERC3, SLC25A22, SECISBP2L, ITSN1, SERTAD4, ACTG1, FHL3, KDM3B, RPRD2, CACUL1, BCAM, PSMF1, DDX20, PSME4, VPS13D, TRPM7, GNAQ, TULP4, ACTR2, STK36, SACM1L, BLTP1, PCDHGA10, GTPBP10, KDELR1, ARHGAP39, SERAC1, UBN2, NNAT, SAMD4A, NFYA, SEPHS1, SUGP2, GRB7, JMJD1C, MYL9, RPTOR, FMR1, VCAN, SPIN1, POGZ, MMP16, ADAMTS17, HDAC4, CTR9, KIF5B, LCOR, ASCC3, ZNF80, NISCH, ZNF518B, RTN4, TRPV1, NAA30, ABHD4, LRATD1, CDC42SE1, MAP2K1, SLC25A23, PKD1, FOXK1, RBPJ, PRSS8, TTLL4, PPP1R13L, SLC9A1, PRNP, LARGE2, COL1A1, RHBDF2, FZD3, TASOR2, AP4E1, MKI67, FRAS1, NEDD9, MID1, NFATC2IP, ATP2A2, CD276, PIAS1, ABL2, PIP5K1C, SLC7A8, ARHGAP23, MLLT10, PKP2, POLR1B, PAK2, SRCAP, SLC44A2, SELENOI, EDEM3, EPN2, KIF1B, ACSL4, RPS29, NFATC3, GARRE1, CEP350, IGF2BP1, PPAN-P2RY11, TRIM35, RAPGEF2, TAPBP, TNFRSF9, SCARB1, ACAP2, CDIN1, NACC1, FOXRED2, PANK3, KLF7, TSPYL4, BAZ2A, LTN1, HIVEP1, CALD1, PRUNE2, JUP, UBR5, RCOR1, SH2D5, TGOLN2, LPAR2, PIK3C2A, SCYL2, ZFC3H1, PDK3, SZRD1, KDM2B, CITED2, CASP2, CARM1, ANKIB1, LIMS1, CDK1, IL17RD, LEMD3, TPM1, ATF5, MACF1, CDON, QRICH1, PLXNA1, ZNF770, MTSS2, METAP1, TMEM245, HASPIN, PPP2R3A, NUFIP2, ITGA5, PPRC1, ELAVL1, PROSER1, MYLK3, UBE2W, FNDC3B, ARHGAP32, DACT1, WNK3, MBOAT1, ARID1A, CELSR2, CARNMT1, NFIB, LRRC8A, NUP155, MIER3, ATP13A3, RNF111, ZNF462, GSK3B, SCAF4, CLEC16A, PDLIM7, AMD1, CRTC2, FAM117B, ARHGAP11A, CSNK1E, RNF2, MLF2, CLIP3, NF1, KIF5C, CAP2, NUP153, GBE1, GAR1, USP13, TEAD3, PTBP1, AEBP2, B4GALT5, WASF2, CLDN6, SMURF1, RTL6, BRWD1, MAPK1IP1L, OCLN, FASTK, LRRN1, TSLIG3A, VPS13B, SLC16A2, ENTPD4, TRRAP, NOL9, SPRED2, ZFP36L1, ZYX, INPP5F, RTTN, FAT3, KLF16, FLT1, ZSWIM4, CFL1, ZC3H7B, SIDT2, MBNL1, SHOX, NKAIN1, VGLL3, USP22, TMEM181, ASAP1, TCERG1, ACVR2B, UBALD1, RFWD3, NAV2, NOTCH2, AKT3, FHIP1A, ZMYM4, TMEM81, ANO5, PSTPIP2, FAM53C, EMP3, SYNJ2, SOCS1, RYR1, MAPKAPK2, PGAP2, RRAS2, TCF20, PTMS, CDV3, IFFO2, RIC1, ASB7, YAP1, HK2, SLC45A3, EP400, CHD7, GALNT7, XKR9, TET3, L1CAM, RTN4R, NUP98, MTX3, ABHD2, SLC7A1, SLFN13, SEC14L5, MAP4, CIZ1, PSEN1, SLC7A5, ARHGEF11, PPAT, CAPRIN1, MDFIC, MMS22L, ANKRD28, DVL3, MED14, SNX30, PRDM10, LUZP1, ZNF678, CNOT4, SNAPC3, NUCKS1, ZNF850, UBXN7, ZNF275, TNFRSF19, SLC25A1, BDP1, CYB5R3, MDC1, LRFN3, HIF1A, MYADM, MAPK7, NUP214, TTC28, ITCH, NFIC, DICER1, MYOCD, G2E3, URB1, WDR6, MAPK14, ZNF629, SCNN1A, ZBTB3, HECW1, KDM7A, SLC35F6, GPR75, AFF1, NUMB, MRTFA, NBAS, GAB2, CHST3, BSN, ZCCHC2, PCNX1, ZNF429, SNTB2, MAPK6, MTCL1, NELFA, RAB3B, NAV1, DNAJC16, ERG28, MED1, SLF2, LBR, SMAD2, RICTOR, HTT, TLN1, ZBTB34, UTP25, HAPSTR1, USP36, NAA60, JADE2, SLC35F1, SON, CREB1, KIF1A, SCAF11, FGD4, TMEM192, UBA1, SCN8A, FSTL1, DHX33, CEP104, PRKDC, B4GALT1, DENND4B, DGKE, RBM27, CILK1, SH3D19, SMARCC1, DCAF16, BCAR1, AHR, TFE3, ZMIZ1, MAML2, XRN1, CPEB3, AHNAK, LARP4, KANSL1, VCF1, CDHR1, ABCC9, HDAC7

Column: pcbi.1007543.s002.xlsx-Human_DyanmicPattern_Genes-ImmediateOff
Genes (146): EXOC7, UST, LSM7, MYLIP, NUBP1, TXNL1, ABCB6, RPS5, ZFYVE21, CD2AP, MCM5, COPE, PNMA8A, RBBP7, AIMP2, PSMD3, EIF4A1, GOT1, COMMD7, BTG3, CDC34, GTF3C6, PYCR1, UCHL1, CAPN1, PUF60, MLYCD, MRPL41, MRPS14, RPP38, HEBP2, GADD45G, CCT3, NDUFB11, SAMD1, ELP6, SRPRB, DUS3L, MRPS26, HSPA8, GFM2, LOXL3, POLB, DBNL, SUMF1, NRARP, CDC25C, MRPL35, CZIB, CHD1L, KPNA2, PRMT7, FKBP8, TTC4, USP5, PLS1, GLUL, IDI1, DDX59, PARP2, PHGDH, RPL14, ARHGAP45, UBC, RPF1, AMT, VIPAS39, PRPF6, DPP4, WDR73, ZNF397, KLHL12, NGRN, TEFM, POLD1, LACTB2, GCDH, DNAAF2, BCL11A, HAPLN3, AS3MT, ZNF789, WDR74, GALNT18, IGSF8, TAGLN, MYL6, DOCK11, PLP1, FASTKD4, TRIM6, UBA2, TTC5, PDIA4, RELL1, RBM4, GUK1, DTD1, RABEP2, CHAF1B, TIAL1, CLK3, STIP1, UNG, UCKL1, CNPY3, ADAM22, MRPL49, THOC6, NMRAL1, GALNT13, DHX15, TUBB4B, TRIM28, ZNF688, KLF13, EIF3K, MYDGF, MKS1, AHCY, NSDHL, AUNIP, ELN, HMMR, RRP36, TRIM22, KANSL2, NHP2, HIBADH, RPL10A, TRNAU1AP, VPS33A, PGD, METTL3, PHLDA3, FBXL15, DNLZ, KEAP1, SMAD7, MMUT, MRPL27, DNM2, EEF2, FTO, MAT2A, GRIA4

Column: pcbi.1007543.s002.xlsx-Human_DyanmicPattern_Genes-ImmediateOn
Genes (354): KRAS, ZIC5, ACBD4, TMEM248, MBTD1, BLTP2, SMC2, HYCC2, ALG3, SYNJ2BP, CELF1, ZNF699, ZNF805, CYP20A1, DTWD2, RAB8B, SLC30A6, SSR1, ZNF43, FGD6, SLC30A7, KIAA1143, ZMAT3, PRKX, ME1, RIMOC1, ELAVL2, EML4, RCAN1, SMG1, DMXL1, MICOS10, LEPROTL1, RTL8C, ACBD7, LRBA, KPNA3, PLCXD1, HEATR1, MZT1, SHC3, SLC39A6, ARPP19, TRERF1, GLIPR1L2, RAP2A, TRIOBP, ZDHHC21, SALL1, CCDC102A, AR, NECTIN1, PODXL, ZXDC, RTN3, PTPRZ1, PTBP3, EIF4EBP2, CPNE3, UBE4A, FGF5, IFITM2, ICMT, GRK3, NKTR, PTPRJ, PTCHD1, MAP2, RBFOX2, ZNF146, SLAIN1, CFAP97, PANX1, DDX25, FBXL7, WWC1, EHBP1, PDS5A, MIGA1, AREL1, GDF11, ABI2, POFUT1, AP2B1, GPR63, NETO1, BRWD3, SLC31A1, WRN, RGS2, WDR3, ARID4A, ELK3, SLC41A1, PATJ, ANKRD52, OXSR1, ARHGEF10, CTDNEP1, CHRNA7, SUZ12, NLGN2, MCC, TECR, ZDHHC20, SORT1, GATAD2B, LTO1, KPNA1, FAF2, MTPN, MARCKSL1, PRR11, SHISA9, KMT2C, DHX9, TRAM2, ZNF320, FAM20C, C5orf15, KCMF1, SLC35E2B, ARCN1, ARFGEF1, MPZL1, PLAGL2, ARHGAP26, PTPRD, REEP3, VPS13A, BEND4, ZDHHC23, ADIPOR2, CPSF6, PMEPA1, TBL1XR1, DUSP7, DPY19L3, SIPA1L3, UBE2K, SPCS1, MAN2A1, CENPB, FOXJ3, PGAP1, G3BP2, CDK12, CDC27, FOXK2, THSD7B, FOXL2NB, USP46, MYCBP2, NFASC, FAM169A, SRSF1, DENND11, R3HDM1, PTDSS1, ENTREP3, RNF169, PTPN12, SKA3, USP33, STK17B, FAM13B, FLNC, PLEKHG3, FAM135A, CMIP, WASF1, TNPO1, MARS2, ANKFY1, SAMD8, LPP, GLI2, CASP10, FZD7, MOB1B, HSPA8, DSG2, YES1, HIF3A, SLC38A1, ZC3HAV1L, FAM222B, ADGRF1, NUDT7, VCL, TENT4B, LPCAT1, CAMK2N1, SLC38A4, NT5DC3, EIF4G2, CDK5R1, PHF21B, FAM168B, ATXN2, ZBTB8A, FOXN3, SLC7A2, HSP90AA1, IDS, PM20D2, PGM2L1, FURIN, SNRPB2, AGO4, IGFBP5, PIK3R2, CASP7, FAR1, ARL17A, PAXIP1, ATXN7L2, LRRC58, GMFB, NFAT5, BAZ1A, IQSEC2, KPNA6, TMEM127, TM9SF3, LRRC8B, TUBE1, ID2, TOR1AIP2, SLC19A1, PLK2, FEM1C, RHOBTB1, STXBP4, OTUD3, SRRM1, FUBP3, PLEKHO2, ANKRD50, DDIT3, ZDHHC17, ITGA6, NOL4L, NCKAP1, CHD4, MTCL2, TMEM65, CELF2, ZDHHC7, NUP188, USP27X, TRIM33, PPP6R3, LENG8, LAMA5, AUTS2, CREB3L2, TEX15, CDS2, EIF4H, APPL1, PPP1R3B, WWC2, PRELP, JPH1, USF3, STX6, CD44, PTK2, CHSY1, PPARGC1B, TMED5, SBK1, PXN, PDE7A, CCNK, SEC23A, RBPMS2, ZNF714, CDKL5, SPCS2, HERC4, KPNA2, NACAD, LINGO1, SLC23A2, AGO1, CDC42EP2, UNC5D, ADAMTS5, GAL, WDR33, SYT6, API5, SMAD5, TWSG1, UBR1, ARF3, TNPO3, CCDC88A, RASGRF2, NCBP2, SEC24B, STK4, NAA50, SKP2, IPO7, RPL38, NUP43, ATM, PELI2, IQSEC1, ZMIZ2, ATN1, XYLT1, TBL1X, MAPK8IP1, TCF4, MRTFB, MIB1, ZIC2, PTGIS, TRIL, BCOR, ADSS2, CHST6, DDAH1, DENND5A, TMEM184B, WWC3, SEMA4D, CHML, TTYH3, LMCD1, LRP8, CHMP2B, MTA1, ZNF92, FUT9, GCC2, NUP205, CDK17, STMP1, C5orf24, RALGDS, DTNA, HHLA2, ZDHHC9, KDELR2, TCF7L1, DNAL1, ZBTB44, CHERP, PATL1
